Paper: PMC9287553
Gene lists read by software from the paper's tables and supplementary files (Rummagene). Names were converted to human gene symbols, whatever the organism studied; row order is not kept.

Column: 41419_2022_4994_MOESM3_ESM.xls-Blad1-Unnamed_1
Caption: PC9 cells exposed to afatinib plus STYK1 siRNA versus afatinib alone (67 upregulated and **2**)  Supplemental Table2 RNASEQ
Genes (83): AASS ADAMTS1 ATG16L2 ATP2A3 CA12 CABYR CACNA1I CCN2 CFAP251 CLCNKB CNN1 CSPG4 CTH DISP2 DRC1 EDN2 ERC2 FAM234B FGF1 G0S2 GCNT4 GFOD1 GLI2 GXYLT1 IFITM1 IGFBP5 IL17RE IL33R IL4I1 IL7R ITGA4 IVL KLHL30 LIMCH1 LIMS2 LPAR1 LRRC2 MANEAL MYL9 MYO15A NEXN ONECUT2 PADI3 PADI4 PCDH9 PDE4A PLCXD3 PSG5 PSG9 RAB27A RBM24 RBMS3 RETREG1 RGCC SAMD5 SCIN SCML2 SEMA3E SLC16A12 SLC16A7 SLC47A1 SLC47A2 SLC5A11 SLC6A2 SSX2B STAC2 STX11 STYK1 TAGLN TENM2 TGFB1I1 TNNT3 TP63 TRIM9 TSPAN2 TTC7B UAP1L1 UBE2E1 VSTM2L ZNF273 ZNF280B ZNF287 ZNF385B

Column: 41419_2022_4994_MOESM2_ESM.xls-HCC827-GeneSymbol; 41419_2022_4994_MOESM2_ESM.xls-PC9-GeneSymbol
Caption: included in the screen, PC9 and HCC827, both harboring an oncogenic deletion in exon **1**  Supplemental Table 1: RNAi Screen
Genes (616): AAK1 ABL1 ABL2 ACVR1 ACVR1B ACVR1C ACVR2A ACVR2B ACVRL1 ADCK1 ADCK2 ADCK5 ADK ADPGK AGK AK1 AK2 AK3 AK5 AK7 AKT1 AKT2 AKT3 ALDH18A1 ALK ALPK2 ALPK3 AMHR2 ANKK1 ARAF ATM ATR AURKA AURKB AURKC AXL BCKDK BCR BLK BMP2K BMPR1A BMPR1B BMPR2 BMX BRAF BRSK2 BTK BUB1 BUB1B CAMK1 CAMK1D CAMK1G CAMK2A CAMK2B CAMK2D CAMK2G CAMK4 CAMKK1 CAMKK2 CASK CDADC1 CDC42BPA CDC42BPB CDC42BPG CDC7 CDK10 CDK11A CDK11B CDK12 CDK13 CDK14 CDK15 CDK16 CDK17 CDK18 CDK2 CDK20 CDK3 CDK4 CDK5 CDK5R1 CDK5R2 CDK6 CDK7 CDK8 CDK9 CDKL1 CDKL2 CDKL3 CDKL4 CDKL5 CDKN1A CDKN1B CERK CERT1 CHEK1 CHEK2 CHKA CHKB CHUK CILK1 CIT CKB CKM CKMT2 CLK1 CLK2 CLK3 CLK4 CMPK1 CNKSR3 COASY COQ8B CPNE3 CRIM1 CRKL CSF1R CSK CSNK1A1 CSNK1A1L CSNK1D CSNK1E CSNK1G1 CSNK1G2 CSNK1G3 CSNK2A1 CSNK2A2 CSNK2B DAPK1 DAPK2 DAPK3 DCK DCLK1 DDR1 DDR2 DGKA DGKB DGKD DGKE DGKG DGKH DGKI DGKK DGKQ DGKZ DGUOK DMPK DOK1 DTYMK DYRK1A DYRK1B DYRK2 DYRK3 DYRK4 EEF2K EGFR EIF2AK1 EIF2AK2 EIF2AK3 EIF2AK4 ELP1 EPHA1 EPHA2 EPHA3 EPHA4 EPHA5 EPHA6 EPHA7 EPHA8 EPHB1 EPHB2 EPHB3 EPHB4 EPHB6 ERBB2 ERBB3 ERBB4 ERN1 ERN2 ETNK1 FASTK FCSK FER FES FGFR1 FGFR2 FGFR3 FGFR4 FGR FLT1 FLT3 FLT4 FN3K FN3KRP FRK FYN GAK GALK1 GALK2 GCK GK GK2 GLYCTK GNE GRK1 GRK2 GRK3 GRK4 GRK5 GRK6 GRK7 GSK3A GSK3B GUK1 HASPIN HCK HIPK1 HIPK2 HIPK3 HIPK4 HK1 HK2 HK3 HKDC1 HUNK IGF1R IKBKB IKBKE IKBKG ILK INSR INSRR IP6K1 IP6K2 IP6K3 IPMK IRAK1 IRAK2 IRAK3 IRAK4 ITK ITPK1 ITPKA ITPKB ITPKC JAK1 JAK2 JAK3 KDR KHK KIT KSR1 KSR2 LATS1 LATS2 LCK LIMK1 LIMK2 LMTK1 LMTK2 LMTK3 LRRK1 LRRK2 LTK LYN MAGI1 MAGI3 MAK MAP2K1 MAP2K2 MAP2K3 MAP2K4 MAP2K5 MAP2K6 MAP2K7 MAP3K1 MAP3K10 MAP3K11 MAP3K12 MAP3K13 MAP3K14 MAP3K2 MAP3K20 MAP3K3 MAP3K4 MAP3K5 MAP3K6 MAP3K7 MAP3K8 MAP3K9 MAP4K1 MAP4K2 MAP4K3 MAP4K4 MAP4K5 MAPK1 MAPK10 MAPK11 MAPK12 MAPK13 MAPK14 MAPK15 MAPK3 MAPK4 MAPK6 MAPK7 MAPK8 MAPK8IP1 MAPK9 MAPKAPK2 MAPKAPK3 MAPKAPK5 MARK1 MARK2 MARK3 MARK4 MAST2 MAST3 MAST4 MASTL MATK MELK MERTK MET MINK1 MKNK1 MKNK2 MOS MPP1 MPP2 MPP3 MPP4 MST1R MTOR MUSK MVK MYLK MYLK2 MYO3A MYO3B N4BP2 NAGK NEK1 NEK11 NEK2 NEK3 NEK4 NEK5 NEK6 NEK7 NEK8 NEK9 NLK NME1 NME2 NME3 NME4 NME5 NME6 NME7 NME8 NMRK2 NRBP1 NRBP2 NRK NTRK1 NTRK2 NTRK3 NUAK1 NUAK2 NUCKS1 OSR1 PAK1 PAK2 PAK3 PAK4 PAK5 PAK6 PALS1 PANK1 PANK2 PANK3 PANK4 PASK PBK PCK1 PCK2 PDGFRA PDGFRB PDGFRL PDIK1L PDK1 PDK2 PDK3 PDK4 PDPK1 PDXK PFKL PFKM PFKP PGK1 PGK2 PHKA1 PHKA2 PHKB PHKG1 PHKG2 PI4K2A PI4K2B PI4KA PI4KB PICK1 PIK3C2A PIK3C2B PIK3C2G PIK3C3 PIK3CA PIK3CB PIK3CD PIK3CG PIK3R1 PIK3R2 PIK3R3 PIK3R4 PIK3R5 PIKFYVE PIM1 PIM2 PIM3 PINK1 PIP4K2A PIP4K2B PIP4K2C PIP5K1A PIP5K1B PIP5K1C PIP5KL1 PKLR PKM PKMYT1 PKN1 PKN2 PKN3 PLK1 PLK2 PLK3 PLK4 PMVK PNCK PNKP PRKAA1 PRKAA2 PRKACA PRKACB PRKACG PRKAR1A PRKAR1B PRKAR2A PRKAR2B PRKCA PRKCB PRKCD PRKCE PRKCG PRKCH PRKCI PRKCQ PRKCZ PRKD1 PRKD2 PRKD3 PRKDC PRKG1 PRKG2 PRKRA PRKX PRP4K PRPS1 PRPS1L1 PRPS2 PSKH1 PSKH2 PTK2 PTK2B PTK6 PTK7 PXK RAF1 RBKS RET RFK RIOK1 RIOK2 RIOK3 RIPK1 RIPK2 RIPK3 RIPK4 ROCK1 ROCK2 ROR1 ROR2 ROS1 RPS6KA1 RPS6KA2 RPS6KA3 RPS6KA4 RPS6KA5 RPS6KA6 RPS6KB1 RPS6KB2 RPS6KC1 RPS6KL1 RYK SBK1 SCYL1 SCYL3 SGK1 SGK2 SGK3 SHPK SIK2 SKAP1 SLK SMG1 SNRK SPEG SPHK1 SPHK2 SRC SRMS SRPK1 SRPK2 SRPK3 STK10 STK11 STK16 STK17A STK17B STK24 STK25 STK3 STK31 STK32A STK32B STK32C STK33 STK35 STK36 STK38 STK38L STK39 STK4 STRADA STRADB STYK1 SYK TAOK3 TBK1 TEC TEK TESK1 TESK2 TEX14 TGFBR1 TGFBR2 TGFBR3 TIE1 TJP2 TK1 TK2 TKFC TLK1 TLK2 TNIK TNK1 TNK2 TNNI3K TP53RK TPK1 TRIB1 TRIB2 TRIB3 TRIO TRPM6 TRPM7 TSKS TSSK2 TSSK3 TSSK6 TTBK1 TTBK2 TTK TWF1 TWF2 TXK TYK2 TYRO3 UCK1 UCKL1 UHMK1 ULK1 ULK2 ULK4 VRK1 VRK2 VRK3 WEE1 WHR1 WNK1 WNK2 WNK3 WNK4 XYLB YES1 ZAP70
